Paper: PMC13716636
Gene lists read by software from the paper's tables and supplementary files (Rummagene). Names were converted to human gene symbols, whatever the organism studied; row order is not kept.

Column: v1.xml-Table_2-Gene_name
Genes (18): MAGEA12 C7 GABRP SHH EFEMP1 VNN1 LY6D MAGEA4 C4A CFTR MUC16 HLA-DPA1 MAGEA1 AKR1E2 DMRTA1 SLIT2 CCDC80 CES1
